Gene lists read by software from the paper's tables and supplementary files (Rummagene). Names were converted to human gene symbols, whatever the organism studied; row order is not kept.

Genes (41): ACTG1, AEBP1, AHNAK, ANTXR2, ATP5PD, ATP6V0C, ATP6V1E1, ATP6V1G2, BGN, CAVIN1, CDK2AP1, CHST6, CRTAP, CRYM, DDIT4L, DNALI1, ENO2, EZR, FAM234B, HEY2, HSPB2, HSPB3, ITGA10, ITGB5, ITPKB, KIAA0513, KLC1, KLHL35, NAP1L5, NINJ1, NRN1, NT5DC3, PCYOX1L, PDGFRB, PLCE1, PLXNB1, PRKX, PTBP1, RGS7, RHOQ, SOWAHC
Column: Data_Sheet_1.docx-2-symbol
Caption: measured from different brain tissues. A detailed description of these datasets is presented in **Supplementary Table 1**  Click here for additional data file

Genes (19): SAP30L, SLC15A3, SLC6A12, SLC7A2, SPART, SPHKAP, STAG1, STMN2, SVOP, SYDE1, SYN1, SYNGR1, TCEAL2, TEAD2, TMEM150A, TSPAN7, TUBB2A, ZNF438, ZNF621
Column: Data_Sheet_1.docx-3-symbol
Caption: measured from different brain tissues. A detailed description of these datasets is presented in **Supplementary Table 1**  Click here for additional data file

Paper: PMC9684643
